Paper: PMC7308505
Source: Rummagene, which extracts columns of genes from supplementary tables. Genes are given as human symbols even where the study used another organism, and not in the table's order.

Column: Table_4.DOCX-0-Unnamed_0; fimmu-11-01194.nxml--Gene_symbol
Caption: for the 124 DE genes including fold change and fpkm levels are provided in **Supplementary Table 4**  Click here for additional data file
Genes (117): ACSS2, ACTR3, ADAM10, AKAP1, ALOX5, ASGR2, ATP6V0D1, B4GALT5, BATF, BTAF1, CALM3, CAMK2D, CARS1, CD177, CD63, CEACAM1, CEACAM3, CFL1, CHMP2A, CNNM3, COQ8A, CPSF2, CR1, CREB5, CSF2RB, CYBC1, CYSTM1, DOK3, DYRK2, EIF2AK4, ERI1, EXOC6, EXOC7, FAM151B, FAM20A, FCER1G, FCGR1A, FKBP1A, FNDC3B, FXN, GBA1, GFRA2, GK, GNG5, GPR84, GTF2A2, HCK, HDAC1, HSD3B7, IFNAR1, IGSF6, IL4R, ITGB2, JAK3, KDM1A, KREMEN1, L3MBTL3, LAMTOR2, LCP1, LGALS1, LIMK2, LITAF, LMNB1, LUC7L, MAP4K1, MARVELD1, MILR1, MRPL28, MTR, MTRR, MYO10, MYO7B, NCF4, PHETA1, PIK3AP1, PIK3IP1, PIM1, PLB1, PLSCR1, PLXNC1, POLR1E, PPM1M, PPP1R18, PSMB7, PTPN2, RAB31, RGL4, RHBDD2, RHOG, S100A11, SBNO2, SERPINA1, SHOC1, SIPA1L2, SLC2A3, SNX20, SRF, SRP14, ST3GAL2, TCAIM, TESC, TMBIM6, TMEM117, TMEM120A, TMT1B, TNFRSF1A, TYSND1, UBE2L3, UFD1, URB1, VOPP1, WDFY3, WDR59, ZBTB41, ZNF337, ZNF438, ZNF529

Column: fimmu-11-01194.nxml--Gene
Caption: affected pathways were common to all three groups (Figures 7C,D). Genes are listed in **Table 5**  Differentially expressed genes in cord blood monocytes common to high expression of S100A alarmins as well as HCA and FIRS (n = 124)ACSS2ACTR3ADAM10ADCK3AKAP1ALOX5ASGR2ATP6V0D1B4GALT5BATFBTAF1C17orf62C9orf84CALM3CAMK2DCARSCD177CD63CEACAM1CEACAM3CFL1CHMP2ACNNM3CPSF2CR1CREB5CSF2RBCYSTM1DOK3DYRK2EIF2AK4ERI1EXOC6EXOC7FAM109AFAM151BFAM20AFCER1GFCGR1AFCGR1BFCGR1CFKBP1AFNDC3BFXNGBAGFRA2GKGNG5GPR84GTF2A2GUSBP3HCKHDAC1HSD3B7IFNAR1IGSF6IL4RITGB2JAK3KDM1AKREMEN1L3MBTL3LAMTOR2LCP1LGALS1LIMK2LITAFLMNB1LUC7LMAP3K14-AS1MAP4K1MARVELD1METTL7BMILR1MRPL28MTRMTRRMYO10MYO7BNCF4PART1PIK3AP1PIK3IP1PIM1PLB1PLSCR1PLXNC1POLR1EPPM1MPPP1R18PSMB7PTPN2RAB31RGL4RHBDD2RHOGS100A11SBNO2SERPINA1SIPA1L2SLC2A3SNX20SRFSRP14ST3GAL2TCAIMTESCTMBIM6TMEM117TMEM120ATNFRSF1ATPRKBP2TYSND1UBE2L3UFD1LURB1WDFY3WDFY3-AS1WDR59VOPP1ZBTB41ZNF337ZNF438ZNF529
Genes (7): ANXA3, FCER1G, FCGR1A, LMNB1, S100A8, S100A9, WRN

Column: Table_5.DOCX-0-Gene_name
Caption: 83, respectively. A list of hub genes for the yellow module is presented in **Supplementary Table 5**  Click here for additional data file
Genes (41): ADGRG3, ALPL, ANKRD22, ANXA3, AQP9, B4GALT5, BASP1, CD177, CSF2RB, CST7, CYSTM1, DCPS, DGAT2, EXOC6, FLOT1, FPR1, FPR2, GCA, GLT1D1, GYG1, HSDL2, IL4R, KREMEN1, LIMK2, LITAF, LMNB1, MYO10, NCF4, NIBAN1, PGS1, PPP1R3B, PROK2, PYGL, RGL4, S100A8, S100A9, SH3GLB1, STAT3, STAT5B, TGFA, UBAP1
